Source: Rummagene, which extracts columns of genes from supplementary tables. Genes are given as human symbols even where the study used another organism, and not in the table's order.

Genes (51): NFS1, FLAD1, ATPAF2, SDHAF1, ISCU, FDXR, BCS1L, FXN, PET117, SCO1, COQ9, NDUFAF7, PET100, NDUFAF5, COA7, PDSS1, NDUFAF3, FOXRED1, COQ4, HCCS, COQ2, COQ6, ISCA2, COX15, COQ7, COA8, NDUFAF4, IBA57, SDHAF2, BOLA3, ISCA1, COA6, NDUFAF1, NDUFAF6, COX10, GLRX5, NUBPL, TMEM126B, UQCC2, SCO2, PDSS2, NFU1, UQCC3, ACAD9, SURF1, NDUFAF2, TIMMDC1, TTC19, TMEM70, CYCS, LYRM7
Column: ebc-62-ebc20170099.nxml--Gene_protein
Caption: on factors involved in assembly of human OXPHOS complexes, and associated with human diseases (**Table 1**)  Assembly factors of the OXPHOS with their (predicted) functions and related mitochondrial diseaseCI assembly factorsNDUFAF1NDUFAF2NDUFAF3NDUFAF4NDUFAF5NDUFAF6NDUFAF7ACAD9FOXRED1TIMMDC1TMEM126BCII assembly factorsSDHAF1SDHAF2CIII assembly factorsBCS1LTTC19LYRM7UQCC2UQCC3CIV assembly factorsSURF1COA3/MITRAC12COA5/C2ORF64COA7COX14/c12orf62COX20/FAM36APET100PET117APOPT1Copper incorporationCOA6SCO1SCO2Heme biosynthesisCOX10COX15CV assembly factorsATPAF2TMEM70Fe–S biosynthesisBOLA3FDXRFXNGLRX5IBA57ISCA1ISCA2ISCULYRM4/ISD11NFS1NFU1NUBPLCofactor and cytochrome biosynthesisHCCSCYCSFLAD1CoQ10ADCK3/COQ8AADCK4/COQ8BCOQ2COQ4COQ6COQ7COQ9PDSS1PDSS2

Paper: PMC6056716
